Source: Rummagene, which extracts columns of genes from supplementary tables. Genes are given as human symbols even where the study used another organism, and not in the table's order.

Genes (65): ALDOA, AP1S2, BNIP3, CCND1, CKB, CXCR4, CYP1B1, CYP26A1, DCT, DDIT4, ELAVL4, ENO1, FAM162A, GADD45A, GADD45G, GAL, GAP43, GNB3, GPI, H4C3, HES6, HMGB2, HMGN2, ID2, IFITM2, IFITM3, LDHA, NEFL, NEFM, NEUROD1, NPTX2, NSG1, NSG2, ONECUT1, ONECUT2, OTX2, P4HA1, PGK1, PHLDA1, PLEKHA1, PRDM1, PRDM13, PRPH, RCVRN, RGS16, RTN1, SFRP2, SH3BGRL3, SLC2A1, SMC4, SNCG, SOX4, SPARC, SSTR2, STMN2, TFAP2A, TLCD3B, TOP2A, TRIB1, TTYH1, TUBB2A, UBE2C, VIM, VSX1, ZFP36L1
Column: Data_Sheet_5.csv--gene
Caption: Top 10 DEGs in LV-AEP infected Different Cell Categories  Click here for additional data file

Genes (62): AP1S2, CCND1, CKB, CLDN5, DCT, DDIT4, ELAVL4, GADD45A, GAL, GAP43, GNB3, GPI, H4C3, HERPUD1, HES6, HILPDA, HMGB2, ID2, ID3, IFITM2, IFITM3, INSIG2, MLLT11, NEFL, NEFM, NEUROD1, NRN1, NSG1, NSG2, ONECUT1, ONECUT2, P4HA1, PCBP4, PHLDA1, PLOD2, PRDM1, PRPH, RASD1, RBP1, RCVRN, RGS16, SFRP2, SH3BGRL3, SLC2A1, SNCG, SOX4, SPP1, SSTR2, STC2, STMN2, STMN4, TAGLN3, TFAP2A, TLCD3B, TOP2A, TRH, TUBA1B, TUBB2A, UBE2C, UBE2S, VSX1, ZFP36L1
Column: Data_Sheet_4.csv--gene
Caption: 10 DEGs displaying more than Log 1.5-fold change of expression levels (Figure 7A and **Supplementary Tables 4–6**)  Top 10 DEGs in LV-GFP infected Different Cell Categories  Click here for additional data file

Genes (797): AANAT, AARS1, ABHD14A, ABRACL, ACAT2, ACLY, ACOT7, ACTB, ACTG1, ACTR1A, ACYP1, ADA2, ADAM11, ADD2, ADM, AFAP1, AIPL1, AK4, AKAP13, AKAP9, AKR7A2, ALDOA, ALDOC, AMER2, ANAPC11, ANKRD37, ANP32E, AP1S2, APLP1, APMAP, APOLD1, APP, ARHGEF2, ARK2C, ARL4D, ARL6IP1, ARLN, ARMCX3, ARPC5, ARRDC3, ASCL1, ASF1B, ASIC4, ASNS, ASPM, ASRGL1, ATAD2, ATAD5, ATAT1, ATCAY, ATF3, ATF4, ATOH7, ATP1A3, ATP2B1, ATP5F1C, ATP5MK, ATP6V0B, ATP6V0E2, ATP6V1G1, AURKA, AURKB, B2M, BAD, BANF1, BARHL2, BASP1, BAZ1A, BCL2L1, BCL7A, BEX1, BEX2, BHLHE22, BIRC5, BNIP3, BSG, BTBD8, BTG1, BTG2, BTG3, BUB1, BUB3, BZW2, C12orf57, C12orf75, C14orf132, C21orf58, CACNB3, CADM1, CADM3, CADPS, CALB2, CALM1, CALM2, CALM3, CARD19, CARHSP1, CASP3, CASP7, CBFA2T2, CBX5, CCDC112, CCDC181, CCDC184, CCDC34, CCN1, CCNA1, CCNA2, CCNB1, CCNB2, CCND1, CCNI, CD200, CD24, CDC20, CDC42, CDC42EP3, CDCA3, CDCA4, CDCA5, CDCA7L, CDCA8, CDH6, CDK1, CDKN1C, CDKN2C, CDKN2D, CDKN3, CELF3, CELF4, CEND1, CENPA, CENPE, CENPF, CENPH, CENPK, CENPN, CENPU, CENPV, CENPW, CEP15, CEP170, CFL1, CHCHD10, CHGA, CHGB, CHMP2A, CHODL, CHPF, CHRNA3, CIAO2B, CITED2, CKAP2, CKAP2L, CKB, CKS1B, CKS2, CLDN5, CLEC4G, CLN6, CLSPN, CMC2, CMSS1, CNTN2, CNTNAP2, COL13A1, COL2A1, COX17, COX6A1, COX7A2, COX7B, COX8A, CPE, CPLX2, CRABP1, CRIP2, CRMP1, CRX, CSRP2, CTPS1, CXADR, CXCR4, CXXC5, CYB5A, CYCS, CYP1B1, CYP26A1, DAAM1, DAPL1, DBF4, DBI, DBN1, DCC, DCT, DCX, DDIT3, DDIT4, DDX39A, DEK, DHFR, DHRS7, DIO3, DKK3, DLGAP5, DLL1, DLL4, DLX1, DLX2, DNAJB6, DNAJC9, DNMT1, DOK5, DPP10, DPYSL2, DPYSL3, DPYSL4, DST, DTD1, DTYMK, DUSP4, DYNC1H1, DYNC1I2, DYNC1LI1, DYNLL1, DYNLRB1, EBF1, ECT2, EFNA5, EIF1, EIF4A1, EIF4EBP1, ELAVL2, ELAVL3, ELAVL4, ENO1, ENO2, EPB41, EPS8L1, ESPN, ESRRG, ETFB, EVL, EYA2, EZH2, EZR, FABP3, FAM131C, FAM162A, FAM221A, FBLN1, FBXO17, FBXO5, FDFT1, FEN1, FGF19, FGFBP3, FIGN, FILIP1L, FNBP1L, FOS, FOXN4, FSCN1, FSTL5, GABARAPL2, GABBR2, GADD45A, GADD45G, GAL, GALNT2, GAP43, GAPDH, GATM, GBE1, GDAP1L1, GDI1, GET1, GINS2, GLRX, GNAS, GNB3, GNG3, GNG5, GPC2, GPC3, GPI, GPM6A, GPX1, GPX4, GRIA2, GRINA, GSG1, GSTP1, GTSE1, GUCA1A, GUCY1A2, GUK1, GYG1, H2AC6, H2AX, H2AZ1, H2AZ2, H3-3B, H4C3, HADH, HCFC1R1, HELLS, HERPUD1, HES1, HES6, HEY1, HILPDA, HIRIP3, HJURP, HK1, HMGA1, HMGB1, HMGB2, HMGB3, HMGCS1, HMGN2, HNRNPA0, HNRNPA1, HNRNPA2B1, HNRNPAB, HNRNPD, HNRNPH3, HSP90AA1, HSPA8, HSPA9, ID1, ID2, ID3, IDH1, IDH2, IER2, IFI27L2, IFITM2, IFITM3, IFT25, IFT57, IGFBP2, IGFBP5, IGLON5, ILF2, IMPG2, INA, INSIG1, INSIG2, INSM1, INSM2, ISCA1, ISL1, ISOC1, ISYNA1, ITSN1, IVNS1ABP, JPT1, JUNB, KCNH6, KDM3A, KIF15, KIF19, KIF1A, KIF20A, KIF20B, KIF22, KIF23, KIF2C, KIF5A, KIF5C, KIFC1, KIRREL2, KLC1, KLF7, KNL1, KNSTRN, KPNA2, L1CAM, LBH, LCA5, LDB3, LIMD2, LMNB1, LOXL1, LRR1, LRRN3, LSM3, LSM5, MAB21L2, MAD2L1, MAD2L2, MAFB, MAOA, MAP1A, MAP1B, MAP1LC3A, MAP1LC3B, MAP2, MAP4, MAPT, MARCKSL1, MARK3, MBD4, MCC, MCM3, MCM7, MDK, MEIS2, MEST, MFAP4, MFNG, MGLL, MGST3, MICOS10, MINDY2, MIS18BP1, MKI67, MLLT11, MND1, MORF4L2, MPPED2, MRLN, MRPS11, MSI1, MSMO1, MT-CO1, MT-CO2, MT-CO3, MT-CYB, MT-ND2, MT-ND3, MTHFD2, MVD, MXD3, MYBL1, MYC, MZT1, NAGK, NAPA, NASP, NCAPG, NDC80, NDRG4, NDST3, NDUFA6, NDUFAF3, NDUFB11, NDUFB8, NECAB3, NEFL, NEFM, NEK2, NELL2, NEUROD1, NEUROD4, NFASC, NHLH1, NHLH2, NICOL1, NKAIN4, NKD2, NOL3, NOL4, NOVA1, NPFFR2, NPPC, NR2F1, NREP, NRL, NRN1, NRXN1, NSG1, NSG2, NTRK1, NTS, NUCKS1, NUDT14, NUF2, NUSAP1, NXPH4, OCIAD2, OLFM1, OLFM3, ONECUT1, ONECUT2, ONECUT3, ORC6, OTX2, P4HA1, P4HA2, PAFAH1B3, PALMD, PAX6, PBK, PBX3, PCBP3, PCBP4, PCLAF, PCM1, PCMT1, PCNA, PCP4L1, PCSK1N, PCSK2, PDC, PDE4C, PDLIM4, PEG10, PET100, PFDN2, PFDN4, PFKFB3, PFKFB4, PFKP, PFN2, PGK1, PGM2L1, PGRMC2, PHACTR2, PHGDH, PHLDA1, PHYHIPL, PIK3R1, PIMREG, PIN1, PIP4P2, PKM, PLEKHA1, PLEKHB1, PLIN2, PLK1, PLOD2, PLPP3, PLPPR1, PLXNA2, PMAIP1, PNRC1, PNRC2, PODXL2, POFUT4, POU2F2, POU4F2, POU6F2, PPP1R17, PPP1R1A, PPP2R5B, PRC1, PRDM1, PRDM13, PRDX1, PRDX5, PRNP, PROX1, PRPH, PRR11, PRRT2, PSAT1, PSIP1, PSMA7, PSRC1, PTGES3, PTGFR, PTH2, PTMA, PTP4A3, PTPRF, PTTG1, RAB1A, RAB26, RAB2A, RAB33A, RAB3A, RAB3B, RAB6A, RACGAP1, RAD51AP1, RALY, RAMP1, RAN, RANBP1, RARRES2, RASD1, RBFOX2, RBFOX3, RBMX, RBP1, RBP3, RBP4, RBPJ, RCVRN, REEP1, REEP6, RERE, RGS10, RGS16, RGS2, RHEB, RHOT1, RIMS1, RNASEH2A, RNASEH2B, RNF24, ROBO2, ROGDI, RORB, RPA3, RPL39L, RPS6KL1, RRM1, RRM2, RSBN1, RTKN2, RTN1, RUFY3, RUNDC3A, RUNX1T1, RUVBL2, RXRG, S100A13, S1PR3, SARAF, SAT1, SCARB2, SCD, SCG3, SCG5, SDC2, SELENOP, SELENOW, SEMA6A, SERPINF1, SERPINI1, SERPINI2, SEZ6L2, SFPQ, SFRP2, SGIP1, SGO1, SGO2, SH3BGRL3, SH3BP5, SHD, SHMT2, SIVA1, SKA2, SLC16A3, SLC16A9, SLC18A2, SLC22A17, SLC25A6, SLC2A1, SLC2A3, SLC38A4, SLC38A5, SLC3A2, SLIT1, SMAD9, SMC2, SMC3, SMC4, SNAP25, SNCA, SNCG, SNRPB, SNRPD1, SNRPN, SOX11, SOX2, SOX4, SPAG5, SPARC, SPATA33, SPATS2L, SPC24, SPC25, SPCS1, SPP1, SPRING1, SPTSSA, SQLE, SRRM3, SRRM4, SRSF10, SRSF3, SRSF7, SSR4, SSTR2, STARD3NL, STC1, STC2, STMN1, STMN2, STMN3, STMN4, STRADB, STX1A, STX3, STXBP1, SULF2, SV2A, SVBP, SYNE2, SYP, SYT1, SYT4, TACC2, TACC3, TAF1D, TAGLN2, TAGLN3, TBCB, TBCC, TCAF1, TECR, TERF2IP, TFAP2A, TFAP2C, TFDP2, THRB, TJP3, TLCD3B, TLE4, TMEM14A, TMEM176A, TMEM176B, TMEM237, TMEM45A, TMEM59L, TMPO, TMSB10, TMSB15A, TMSB4X, TMX1, TOP2A, TP53I11, TPD52, TPPP3, TPX2, TRH, TRIB1, TRIB3, TRIM59, TRIM9, TSC22D1, TSC22D3, TSPAN7, TTC14, TTC3, TTC9B, TTYH1, TUBA1A, TUBA1B, TUBA4A, TUBB, TUBB2A, TUBB2B, TUBB3, TUBB4B, TUBB6, TUBG1, TULP1, TXN, TXNIP, TYMS, UBB, UBE2C, UBE2S, UBE2T, UCHL1, UCP2, UHRF1, UNC119, UQCC2, USP1, VAMP2, VAT1, VEGFA, VIM, VRK1, VSX1, VTN, VXN, WSB1, XBP1, XRCC5, YWHAG, YWHAZ, ZBTB16, ZC2HC1A, ZEB2, ZFP36L1, ZFP36L2, ZHX1, ZMYND10, ZNF385A, ZNF385D, ZWINT
Column: Data_Sheet_1.csv--gene
Caption: adjusted p < 0.05 of each cell category for LV-GFP, LV-AEP, and LV-NEP samples (**Supplement Tables 1–3**)  DEGs in Different Cell Categories of LV-GFP infected retinal organoids  Click here for additional data file

Genes (802): AANAT, ABHD14A, ABRACL, ACAT2, ACOT7, ACTB, ACTL6B, ACYP1, ADAM11, ADCY1, ADD2, AHI1, AIPL1, AK4, AKAP6, AKAP9, AKR7A2, ALCAM, ALDOA, ALDOC, AMER2, ANP32B, ANP32E, AP1S2, APLP1, APOLD1, AQP3, ARHGAP11B, ARHGAP29, ARHGDIA, ARHGEF2, ARL4D, ARLN, ARPC5, ARRDC3, ASCL1, ASF1B, ASIC4, ASNS, ASPM, ASRGL1, ASS1, ATAD2, ATAT1, ATOH7, ATP1A3, ATP2B1, ATP5MK, ATP6V0B, ATP6V0E2, AURKB, B2M, BAD, BARHL2, BASP1, BAZ1A, BCL11A, BCL2L1, BCL7A, BEX1, BEX2, BEX4, BIRC5, BNIP3, BNIP3L, BTBD8, BTG1, BTG3, BUB3, BZW2, C14orf132, C21orf58, CABP5, CACNB3, CADM1, CADM3, CADPS, CALB2, CALD1, CALM1, CALM2, CALM3, CARD19, CARHSP1, CASP3, CASP7, CBX5, CCDC112, CCDC184, CCDC34, CCDC88A, CCDC90B, CCN1, CCN2, CCNA2, CCNB1, CCNB2, CCND1, CCNI, CCP110, CD200, CD24, CD47, CD99, CDC20, CDC42, CDC42EP3, CDCA3, CDCA4, CDCA5, CDCA7L, CDCA8, CDH11, CDH6, CDK1, CDKN2C, CDKN2D, CDKN3, CELF3, CELF4, CENPF, CENPH, CENPK, CENPM, CENPN, CENPU, CENPV, CENPW, CEP170, CFL1, CHAF1A, CHCHD10, CHGA, CHGB, CHODL, CHRNA3, CHRNA5, CKAP2, CKAP2L, CKB, CKS1B, CKS2, CLDN5, CLIC1, CLN6, CLSPN, CLU, CNN3, CNTN2, CNTNAP2, COL2A1, COX6A1, COX7A2, CPE, CPLX2, CPNE4, CRABP1, CRIP2, CRMP1, CRX, CSRP2, CXADR, CXCR4, CXXC5, CYBA, CYCS, CYP1B1, CYP26A1, DAAM1, DAPL1, DBI, DCBLD2, DCT, DCX, DDIT3, DDIT4, DDX39A, DEK, DHFR, DHRS7, DIO3, DKK3, DLGAP5, DLL4, DLX1, DLX2, DNAJB6, DNAJC1, DNAJC9, DNMT1, DNPH1, DOK5, DPP10, DPYSL2, DPYSL3, DPYSL4, DST, DTD1, DTYMK, DUSP4, DUT, DYNC1H1, DYNC1I2, DYNC1LI1, DYNLL1, DYNLRB1, DYNLT1, DYNLT3, EBF1, EEF1A1, EEF1D, EFNA3, EFNA5, EGR1, EIF3E, EIF4A1, EIF4A3, EIF4G2, ELAVL2, ELAVL3, ELAVL4, EMP3, ENO1, ENO2, EPB41, EPB41L3, EPS8L1, ESCO2, ESPN, ESRRG, ETFB, EVL, EXOSC8, EZH2, EZR, FABP5, FABP7, FAM131C, FAM162A, FANCI, FBLN1, FBXO5, FDFT1, FEN1, FEZ1, FGF19, FGF9, FHL1, FKBP10, FNBP1L, FOS, FOSB, FSCN1, FSD1, FSTL5, FUS, FZD5, GABARAPL2, GADD45A, GADD45G, GAL, GAP43, GAPDH, GDAP1L1, GDI1, GET1, GGH, GINS2, GLRX, GMNN, GNAS, GNB3, GNG3, GNG5, GPC2, GPI, GPM6A, GPM6B, GPR162, GPX1, GRB2, GRIA2, GRINA, GSTP1, GTSE1, GUK1, GYG1, H1-2, H2AX, H2AZ1, H2AZ2, H3-3B, H4C3, HCFC1R1, HELLS, HERPUD1, HES1, HES6, HEY1, HILPDA, HIRIP3, HJURP, HLA-DRB1, HMGA1, HMGB1, HMGB2, HMGB3, HMGCS1, HMGN2, HMGN3, HNRNPA0, HNRNPA1, HNRNPA2B1, HNRNPAB, HNRNPF, HNRNPH3, HNRNPU, HOMER2, HRAS, HSPA12A, HSPA8, ID1, ID2, ID3, IDH1, IDH2, IER2, IFITM1, IFITM2, IFITM3, IFRD1, IFT57, IGF2, IGFBP2, IGLON5, INA, INSIG2, ISL1, ISOC1, ISYNA1, ITM2C, IVNS1ABP, JPT1, JUN, JUNB, KCNH6, KCNK3, KIDINS220, KIF1A, KIF20A, KIF20B, KIF21A, KIF22, KIF23, KIF3A, KIF5A, KIF5C, KIFAP3, KIFC1, KLC1, KLF7, KNSTRN, KPNA2, L1CAM, LAMP5, LCA5, LDHA, LHX2, LIG1, LIMD2, LIX1, LMAN1, LMNB1, LRR1, LRRN3, LTA4H, MAB21L1, MAB21L2, MAD2L1, MAD2L2, MAOA, MAP1B, MAP1LC3A, MAP1LC3B, MAP2, MAP4, MAPT, MARCKS, MARCKSL1, MARK3, MCC, MCM10, MCM3, MCM7, MDK, ME3, MEIS2, MEST, MFAP4, MFGE8, MFNG, MGST3, MIF, MINDY2, MIS18BP1, MKI67, MLLT11, MORF4L2, MPPED2, MRLN, MSMO1, MTHFD2, MVD, MVP, MXD3, MYBL1, MYBL2, MYC, MZT1, NAGK, NAP1L1, NASP, NCAPG, NDC80, NDRG4, NDST3, NDUFA6, NDUFB7, NDUFB8, NECAB3, NECTIN3, NEFL, NEFM, NEK2, NELL2, NEUROD1, NEUROD4, NFASC, NHLH1, NHLH2, NICOL1, NKAIN3, NKAIN4, NLRP1, NME1, NOL4, NOVA1, NPC2, NPM1, NPM3, NPPC, NPTX2, NR2E1, NR2F1, NREP, NRG1, NRN1, NRXN1, NSD2, NSG1, NSG2, NT5C3B, NTRK1, NTRK2, NUCB2, NUCKS1, NUDT14, NUDT4, NUF2, NUSAP1, NXPH4, OCIAD2, OLFM1, ONECUT1, ONECUT2, ONECUT3, OPTN, ORC6, OTX2, P4HA1, P4HA2, PAFAH1B3, PAPSS1, PARD6A, PAX2, PAX6, PBK, PBX3, PCBP3, PCBP4, PCLAF, PCM1, PCMT1, PCNA, PCP4, PCSK1N, PCSK2, PDC, PDE4C, PDIA6, PDLIM4, PEG10, PELI1, PFDN2, PFKFB4, PFN2, PGK1, PGM2L1, PGRMC2, PHACTR2, PHLDA1, PHYHIPL, PIK3R1, PIMREG, PIP4P2, PKIB, PKM, PLD3, PLEKHA1, PLEKHB1, PLK1, PLOD2, PLP1, PLPP3, PLPPR1, PLXNA2, PMAIP1, PODXL2, POFUT4, POU2F2, POU4F2, POU6F2, PPP1R14A, PPP1R17, PPP1R1A, PPP2R2B, PPP2R5B, PRC1, PRDM1, PRDM13, PRDX1, PRDX5, PRDX6, PRNP, PROX1, PRPH, PRRT2, PRSS23, PSIP1, PSMA7, PSRC1, PTBP1, PTH2, PTMA, PTN, PTPRN, PTTG1, PXMP2, RAB2A, RAB3A, RAB3B, RAB6A, RAD21, RAD51AP1, RANBP1, RARRES2, RASD1, RAX, RBFOX2, RBFOX3, RBP1, RBP4, RCVRN, REEP1, REEP5, REEP6, RFC4, RGS10, RGS16, RGS17, RGS2, RGS5, RHEB, RHOBTB3, RHOC, RHOT1, RIMS1, RNASEH2A, RNASEH2B, RNF24, ROBO2, ROGDI, RORB, RPAIN, RPL12, RPL22L1, RPL41, RPL7, RPLP0, RPLP1, RPS12, RPS15, RPS17, RPS2, RPS24, RPS27A, RPS3, RPS4X, RPS6, RPS6KL1, RPS8, RRM1, RRM2, RTN1, RUFY2, RUFY3, RUNDC3A, RUNX1T1, RXRG, S100A13, S100A6, S1PR3, SAE1, SARAF, SAT1, SCARB2, SCG3, SCG5, SELENOP, SELENOW, SERP2, SERPINF1, SERPINI1, SERPINI2, SEZ6L2, SFRP2, SGK1, SGO1, SGO2, SH3BGRL3, SH3BP5, SHD, SHISA2, SIVA1, SIX3, SIX6, SLC16A3, SLC18A2, SLC22A17, SLC25A4, SLC25A6, SLC2A1, SLC38A4, SLC38A5, SLC40A1, SLF1, SLIT1, SMAD9, SMC1A, SMC2, SMC3, SMC4, SNAP25, SNCA, SNCG, SNRPB, SNRPN, SOX11, SOX2, SOX4, SPAG4, SPAG5, SPARC, SPATS2L, SPC24, SPC25, SPCS1, SPHK1, SPINT2, SPP1, SPRING1, SPTSSA, SQLE, SRRM1, SRRM4, SRSF10, SRSF2, SRSF7, SSR4, SSTR2, STARD3NL, STC1, STC2, STMN1, STMN2, STMN3, STMN4, STRADB, STX1A, STX3, SULF2, SV2A, SVBP, SYBU, SYNE2, SYP, SYT1, SYT4, TACC3, TAGLN2, TAGLN3, TBC1D16, TBCB, TBCC, TDG, TECR, TERF2IP, TFAP2A, TFAP2B, TFDP2, THRB, THSD7A, TIMP1, TLCD3B, TLE1, TMEM106C, TMEM14A, TMEM176A, TMEM176B, TMEM45A, TMEM59L, TMPO, TMSB10, TMSB4X, TMX1, TOP2A, TPD52, TPI1, TPM3, TPX2, TRH, TRIB1, TRIM36, TSC22D1, TSC22D3, TSPAN7, TTC14, TTC3, TTC9B, TTYH1, TUBA1A, TUBA1B, TUBA1C, TUBA4A, TUBB, TUBB2A, TUBB2B, TUBB4B, TUBG1, TULP1, TXN, TXNIP, TYMS, UBE2C, UBE2S, UBE2T, UCHL1, UCP2, UHRF1, UNC119, UQCC2, USP1, VAMP2, VAT1, VDAC2, VIM, VPS35, VSX1, VSX2, VTN, VXN, WDR54, WDR7, WSB1, XRCC5, YWHAB, YWHAG, YWHAH, YWHAQ, YWHAZ, ZBTB16, ZC2HC1A, ZEB2, ZFP36L1, ZFP36L2, ZHX1, ZMYND10, ZNF385A, ZNF385D, ZNF503, ZNF804A, ZWINT
Column: Data_Sheet_2.csv--gene
Caption: DEGs in Different Cell Categories of LV-AEP infected retinal organoids  Click here for additional data file

Genes (749): AANAT, ABHD14A, ACAT2, ACOT7, ACTB, ACYP1, ADM, AGPAT2, AIPL1, AK4, AKAP6, AKAP9, AKR7A2, ALDOA, ALDOC, AMER2, ANAPC11, ANP32B, ANP32E, ANXA5, AP1S2, APLP1, APMAP, APOE, APOLD1, ARHGAP11A, ARL4D, ARL6IP1, ARL6IP6, ARLN, ARPC5, ASCL1, ASF1B, ASIC4, ASPM, ASRGL1, ATAD2, ATAT1, ATF3, ATP1A3, ATP2B1, ATP6V0E2, ATP6V1B1, AURKA, AURKB, B2M, BAD, BANF1, BARHL2, BASP1, BCL2L1, BEX1, BIRC5, BNIP3, BSG, BTG1, BTG3, BUB1, BUB3, C12orf57, C12orf75, C14orf132, C21orf58, CABP5, CADM1, CADM2, CADPS, CALD1, CALM2, CALM3, CARHSP1, CASP7, CBX5, CCDC112, CCDC18, CCDC181, CCDC184, CCDC34, CCDC88A, CCN1, CCNA1, CCNA2, CCNB1, CCNB2, CCND1, CCNG1, CCNI, CD24, CD99, CDC20, CDC25C, CDCA3, CDCA4, CDCA5, CDCA7L, CDCA8, CDH11, CDH6, CDK1, CDK4, CDKN2C, CDKN2D, CDKN3, CELF3, CELF4, CENPA, CENPE, CENPF, CENPH, CENPK, CENPM, CENPN, CENPU, CENPV, CENPW, CEP170, CEP55, CHCHD10, CHGA, CHRNA3, CKAP2, CKAP2L, CKB, CKS1B, CKS2, CLDN5, CLIC1, CLN6, CLRN1, CLSPN, CLTB, CLU, CMBL, CMC2, CNN3, CNTN2, CNTNAP2, COL18A1, COL1A2, COL2A1, COX8A, CPE, CRABP1, CRABP2, CRB1, CRMP1, CRX, CSRP2, CTNNAL1, CXADR, CXCR4, CXXC5, CYBA, CYP1B1, CYP26A1, DAAM1, DAPL1, DBF4, DBI, DCBLD2, DCT, DCX, DDIT3, DDIT4, DDR1, DDX39A, DEK, DEPDC1, DEPDC1B, DHFR, DHRS7, DIO3, DKK3, DLGAP5, DLL4, DNAJC1, DNAJC9, DNMT1, DNPH1, DOK5, DPP10, DPYSL2, DPYSL3, DTYMK, DUSP4, DUT, DYNC1H1, DYNLL1, EBF1, ECT2, EEF1D, EFNA5, EGR1, EGR2, EIF1, EIF3E, ELAVL2, ELAVL3, ELAVL4, EMP3, ENO1, ENO2, ENY2, EPB41L3, EPS8L1, ERH, ESPN, ESRRG, ETFB, ETV5, EXOSC8, EZH2, EZR, FAM111B, FAM162A, FBXO5, FDFT1, FEN1, FEZ1, FGF19, FGFBP3, FILIP1L, FKBP10, FNBP1L, FOS, FOSB, FOXN4, FOXP1, FSTL5, FTL, FUS, FZD5, GADD45A, GADD45G, GAL, GAP43, GATM, GDAP1L1, GDI1, GFRA2, GINS2, GJD2, GLO1, GLRX, GMNN, GNB3, GNG3, GPC2, GPI, GPM6B, GPSM2, GPX1, GPX3, GPX4, GPX7, GRIA2, GRINA, GSTP1, GTSE1, GUK1, GYG1, H1-2, H1-3, H2AC20, H2AX, H2AZ1, H2AZ2, H3-3B, H4C3, HADH, HELLS, HERPUD1, HES1, HES6, HEY1, HIF1A, HILPDA, HJURP, HLA-B, HLA-DRB1, HMGA1, HMGB1, HMGB2, HMGB3, HMGCS1, HMGN2, HMGN3, HMGN5, HMMR, HNRNPA0, HNRNPA2B1, HNRNPAB, HNRNPD, HNRNPU, HNRNPUL1, HOMER2, HSPA8, HSPB1, ID1, ID2, ID3, IDH2, IER2, IFITM1, IFITM2, IFITM3, IFT57, IGF2, IGFBP2, IGFBP5, ILF2, IMPDH2, IMPG2, INA, INSIG2, ISL1, ISOC1, ISYNA1, ITGB3BP, ITM2C, ITSN1, IVNS1ABP, JADE1, JPT1, JUN, JUNB, KCNH6, KCNV2, KIF15, KIF20A, KIF20B, KIF22, KIF23, KIF2C, KIF3A, KIF4A, KIF5C, KIFC1, KIRREL2, KLC1, KLF7, KNL1, KNSTRN, KPNA2, L1CAM, LAMP5, LCA5, LHX2, LIMD2, LMAN1, LMNB1, LRR1, LRRN3, LSM3, LSM4, LSM5, MAB21L1, MAB21L2, MAD2L1, MAD2L2, MAOA, MAP1B, MAP1LC3A, MAP2, MAP4, MAPT, MARCKSL1, MCC, MCM10, MCM3, MCM5, MCM7, MDFI, MDK, MEIS2, MELK, MEST, MFAP4, MFGE8, MFNG, MINDY2, MIS18BP1, MKI67, MLLT11, MND1, MOB3B, MPPED2, MRLN, MXD3, MYADM, MYBL1, MZT1, NAGK, NASP, NCAPG, NDC80, NDST3, NDUFA6, NDUFB1, NEFL, NEFM, NEK2, NELL2, NEUROD1, NEUROD4, NHLH1, NHLH2, NICOL1, NKAIN3, NOVA1, NPC2, NPM1, NPM3, NPPC, NR2E1, NR2F1, NREP, NRXN1, NSG1, NSG2, NTRK1, NUCKS1, NUDT1, NUDT14, NUDT4, NUF2, NUSAP1, NXPH4, OCIAD2, OLFM1, ONECUT1, ONECUT2, ONECUT3, ORC6, OSTC, OTX2, P4HA1, PAFAH1B3, PAX2, PAX6, PBK, PCBP4, PCDH11X, PCLAF, PCNA, PCSK1N, PCSK2, PDC, PDIA6, PDLIM1, PDLIM4, PEG10, PFN2, PGK1, PGM2L1, PGRMC2, PHACTR2, PHLDA1, PHYHIPL, PIK3R1, PIMREG, PLAAT3, PLEKHA1, PLEKHB1, PLK1, PLK2, PLOD2, PLP1, PLPP3, PLPPR1, PLXNA2, PMAIP1, PNRC1, PNRC2, POC1A, PODXL2, POU2F2, POU4F2, POU6F2, PPP1R17, PPP1R1A, PPP2R2B, PRC1, PRCD, PRDM1, PRDM13, PRDX1, PRDX6, PRELP, PROX1, PRPH, PRR11, PRSS23, PRSS35, PSIP1, PSMC3, PSRC1, PTGFR, PTH2, PTMA, PTPRZ1, PTTG1, QPRT, RAB2A, RAB3A, RAB3B, RAB6A, RACGAP1, RAD21, RAD51AP1, RAMP1, RAN, RANBP1, RARRES2, RASD1, RBBP7, RBFOX2, RBFOX3, RBMX, RBP1, RBP3, RBP4, RCVRN, RD3, REEP6, RFC4, RGS10, RGS16, RHEB, RHOC, RHOT1, RIMS1, RNASEH2A, RNASEH2B, RNF26, ROBO2, ROGDI, RORB, RPA3, RPL10A, RPL12, RPL13, RPL17, RPL21, RPL22L1, RPL26, RPL3, RPL30, RPL31, RPL32, RPL34, RPL35A, RPL36, RPL36A, RPL39, RPL41, RPL5, RPL7, RPL9, RPLP0, RPLP1, RPS10, RPS12, RPS14, RPS15, RPS15A, RPS17, RPS18, RPS19, RPS2, RPS20, RPS23, RPS24, RPS27, RPS27A, RPS29, RPS3A, RPS4X, RPS6, RPS7, RPS8, RPSA, RRM1, RRM2, RSL1D1, RTKN2, RTN1, RUNDC3A, RUNX1T1, RUVBL2, RXRG, S100A13, S100A6, S1PR3, SACK1D, SAE1, SAT1, SCARB2, SCG2, SCG3, SCG5, SCP2, SDC2, SEC11A, SELENOP, SELENOW, SERPINF1, SERPINI1, SEZ6L2, SFPQ, SFRP2, SGO1, SGO2, SH3BGRL3, SH3BP5, SHD, SIVA1, SIX6, SKA2, SLC16A1, SLC16A3, SLC18A2, SLC1A5, SLC1A7, SLC2A1, SLC38A5, SLC3A2, SLF1, SMC1A, SMC2, SMC3, SMC4, SMCO4, SNAP25, SNCA, SNCG, SNRPB, SNRPD1, SOX11, SOX2, SOX4, SPAG4, SPAG5, SPARC, SPATS2L, SPC24, SPC25, SPCS1, SPHK1, SPP1, SQSTM1, SRRM4, SRSF10, SRSF2, SRSF3, SRSF7, SSTR2, STC1, STC2, STMN1, STMN2, STMN4, STRA6, STRADB, STX3, SULF2, SVBP, SYBU, SYNE2, SYP, SYT4, TACC3, TAF1D, TAGLN3, TBCB, TECR, TERF2IP, TFAP2A, TFDP2, TGIF1, THRB, TIMP1, TLCD3B, TMEM106C, TMEM14A, TMEM237, TMPO, TMSB10, TMSB15A, TMSB4X, TMX1, TOP2A, TP53I13, TPI1, TPM3, TPX2, TRH, TRIB1, TRIB3, TROAP, TSPAN13, TSPAN6, TSPAN7, TTC14, TTC9B, TTK, TTYH1, TUBA1A, TUBA1B, TUBA1C, TUBA4A, TUBB, TUBB2A, TUBB2B, TUBB4B, TUBB6, TUBG1, TULP1, TXN, TXNIP, TYMS, UBB, UBE2C, UBE2S, UBE2T, UCHL1, UCP2, UHRF1, UNC119, UQCC2, USP1, VAMP2, VIM, VRK1, VSX1, VSX2, VTN, VXN, YWHAH, YWHAQ, ZEB2, ZFP36, ZFP36L1, ZFP36L2, ZHX1, ZMYND10, ZNF385A, ZNF385D, ZWINT
Column: Data_Sheet_3.csv--gene
Caption: DEGs in Different Cell Categories of LV-NEP infected retinal organoids  Click here for additional data file

Genes (62): ADM, AP1S2, CCND1, CENPF, CKS1B, CRABP2, CXCR4, CYP1B1, CYP26A1, DCT, DDIT4, EGR1, ELAVL4, FOS, GADD45A, GAL, GAP43, GNB3, H4C3, HES1, HES6, HMGB2, HMGN2, ID2, ID3, IFITM3, IGFBP5, JUNB, NEFL, NEFM, NSG1, NSG2, NUSAP1, ONECUT1, ONECUT2, OTX2, P4HA1, PHLDA1, PLOD2, PRDM1, PRDM13, PROX1, PRPH, PTTG1, RCVRN, RGS16, RTN1, SFRP2, SH3BGRL3, SLC2A1, SNCG, SOX4, STMN2, TFAP2A, TLCD3B, TOP2A, TTYH1, TUBB2A, UBE2C, VIM, VXN, ZFP36L1
Column: Data_Sheet_6.csv--gene
Caption: Top 10 DEGs in LV-NEP infected Different Cell Categories  Click here for additional data file

Paper: PMC8155690
